Paper: PMC3972009
Source: Rummagene, which extracts columns of genes from supplementary tables. Genes are given as human symbols even where the study used another organism, and not in the table's order.

Column: v1.xml-Table_2-Antibody
Genes (6): CD14 CD4 CD8A CEACAM8 MRC1 PTPRC
